Paper: PMC7984916
Gene lists read by software from the paper's tables and supplementary files (Rummagene). Names were converted to human gene symbols, whatever the organism studied; row order is not kept.

Column: ECAM2021-5574010.nxml--Gene
Genes (5): IL1B HMGB1 TLR4 GAPDH IL6
